Source: Rummagene, which extracts columns of genes from supplementary tables. Genes are given as human symbols even where the study used another organism, and not in the table's order.

Genes (11): CIMAP1B NREP NQO2 FN1 FAM219A ANK3 MAPK15 EPGN NLRP1 MUC1 B4GALNT1
Column: fphar-16-1646473.nxml-TABLE_2-Name

Paper: PMC12537786
